Paper: PMC9297022
Source: Rummagene, which extracts columns of genes from supplementary tables. Genes are given as human symbols even where the study used another organism, and not in the table's order.

Column: rsos.220441.nxml-Table_3-vertebra
Caption: vertebrae from the cervical to thoracic regions of the vertebral column (figure 5 and **table 3**)  Measurements of vertebrae of USNM PAL 706596 in cm (after [32]). L is ventral centrum length. W is anterior centrum breadth. H is anterior centrum height. Asterisk indicates incomplete centrumC2C3C4C5C6C7T1T2T3T4T5T6T7T8T9*T10T11T12T13
Genes (12): C5 SLC25A5 CD4 CD2 C7 CD1A C3 C2 ANKRD11 CD6 C6 C4A
